Paper: PMC11652561
Gene lists read by software from the paper's tables and supplementary files (Rummagene). Names were converted to human gene symbols, whatever the organism studied; row order is not kept.

Column: 43556_2024_237_MOESM1_ESM.xlsx-Supplementary_Data_2-Supplementary_Data_2_Immune_cell-related_genes_in_significant_modules
Genes (565): A2M, ABCB1, ABI3, ACSL5, ACVR1B, ACVR2B, ADAMTS2, ADCY4, ADORA3, ADPRH, ADRA2A, AIF1, AIM2, ALDH1A1, ALOX5, ALOX5AP, AMPH, ANKRD17, ANKRD22, ANKRD44, ANKRD55, ANTXR2, ANXA6, AOAH, AOC3, APOBEC3G, APOL3, AQP9, ARHGAP18, ARHGAP22, ARHGAP9, ARHGDIB, ARHGEF6, ARSB, ASAH1, ASGR2, ASRGL1, ATP8B4, B2M, B3GAT1, BATF, BCL2A1, BCL6B, BGN, BIN2, BMP2K, BMPR1A, BNC2, BST1, BST2, BTK, BTN2A2, BTN3A1, BTN3A2, BTN3A3, C16orf54, C1QB, C1QC, C1orf162, C2, C3AR1, C5AR1, CACNA2D2, CALB2, CAMK1, CANX, CARD11, CARD8, CASP5, CCL5, CCR1, CCR2, CCR4, CCR7, CD14, CD160, CD163, CD1A, CD1C, CD1D, CD2, CD200R1, CD209, CD226, CD244, CD247, CD248, CD300C, CD300LF, CD33, CD36, CD3D, CD3E, CD3G, CD40LG, CD5, CD52, CD53, CD58, CD6, CD7, CD74, CD86, CD8A, CD8B, CD96, CEACAM4, CETP, CHN1, CHST13, CHST2, CIITA, CISH, CLCF1, CLEC10A, CLEC1A, CLEC4A, CLEC4D, CLEC4E, CLEC4G, CLEC5A, CLIC3, CLIC5, CLOCK, COL4A1, COL6A2, COLEC12, CPVL, CR1, CREB1, CSF1R, CSF2RA, CSF2RB, CSF3R, CST7, CTLA4, CTSS, CTSW, CX3CR1, CXCL1, CXCL16, CXCL6, CXCR3, CXCR6, CYBB, CYFIP2, CYP1B1, CYRIA, DAAM2, DAB2, DHRS9, DMXL2, DOCK10, DOCK11, DOCK4, DOCK8, DPP8, DSC1, ECM2, ECPAS, EDAR, EDNRB, EFEMP2, EGFR, EIF2AK4, EMILIN2, ENG, ENO3, ENTPD1, EOMES, ERN1, EVI2B, F5, FAS, FASLG, FBLN5, FCAR, FCER1G, FCGBP, FCGR1A, FCGR2A, FCGR2C, FCGR3B, FCN1, FCRL3, FGD3, FGR, FKBP11, FLI1, FLT3, FLT3LG, FMNL3, FNBP1, FOLR2, FPR1, FUCA1, FYN, GAS7, GATA3, GATM, GFI1, GIMAP1, GIMAP4, GIMAP5, GIMAP6, GIMAP8, GIT2, GMFG, GNA15, GNG2, GNLY, GPBAR1, GPR137B, GPR141, GPR18, GPR35, GPR84, GRAP, GZMA, GZMB, GZMH, GZMK, GZMM, HAPLN3, HAVCR2, HCST, HECW2, HGF, HIPK3, HLA-C, HLA-DMA, HLA-DMB, HLA-DPA1, HLA-DQA1, HLA-DRA, HLA-F, HLA-G, HNMT, HRH2, HSP90AB1, HSPA1L, HSPA4, HTR2A, ICAM2, ICOS, IFNAR1, IFNG, IFNGR1, IFNGR2, IGSF10, IGSF6, IKZF3, IL10, IL10RA, IL10RB, IL11RA, IL12RB1, IL13RA1, IL15, IL18, IL18BP, IL18R1, IL18RAP, IL1B, IL1R1, IL1R2, IL1RAP, IL1RN, IL21R, IL23A, IL2RB, IL2RG, IL32, IL4R, IL7R, INHBB, IQGAP2, IRAG1, IRAG2, IRF8, ITGAL, ITGB7, ITK, JAK2, JAKMIP1, KCNA3, KCNK6, KCNMB1, KIR2DL1, KIR2DL3, KIR3DL1, KIR3DL3, KIT, KL, KLHL11, KLRC3, KLRD1, LAG3, LAIR2, LAT, LAT2, LATS1, LAX1, LCK, LCOR, LCP2, LEP, LEPR, LGALS2, LHFPL2, LILRA2, LILRA3, LILRA5, LILRA6, LILRB1, LILRB2, LILRB4, LILRB5, LIME1, LIMS1, LIPA, LMTK2, LPL, LPXN, LRP1, LTA, LTB, LY86, LY9, LY96, LYZ, MAN1A1, MAN1C1, MAP3K2, MAP4K1, MARCO, MCEMP1, MCOLN2, MEF2C, MEI1, MFAP3, MFAP4, MFNG, MITF, MMP14, MMP25, MMP9, MNDA, MRPL27, MRPS12, MS4A4A, MS4A6A, MS4A7, MSRB3, MXD1, MYO1G, MYO7A, MYO9A, NAALADL1, NAIP, NCF2, NCOA2, NCR3, NFATC2, NFKBIE, NFYA, NKG7, NLRP3, NMI, NOTCH4, NR1H3, NR5A2, OGFRL1, OLFML2B, OLR1, OSM, OTULINL, P2RX4, P2RX7, P2RY10, P2RY13, P2RY2, P2RY8, PADI2, PAFAH1B2, PARP15, PARP9, PATZ1, PBX4, PCOLCE, PDCD1, PDGFRB, PGLYRP4, PHACTR1, PIK3AP1, PIK3CG, PIK3R5, PIM2, PKP3, PLA2G2D, PLA2G7, PLAAT4, PLEKHO1, PLXDC1, PLXNC1, PPP1R16B, PRF1, PRKAR2B, PRKCQ, PRL, PSAP, PSMC2, PSMC3, PSMC5, PSMD11, PSMD7, PSMD8, PTGDR, PTGDS, PTPN7, PTPRC, PTPRCAP, PTPRM, PYHIN1, RAB20, RAB33A, RAB8B, RAD23B, RAPGEF6, RASGRF2, RASGRP2, RASSF2, RASSF3, RASSF4, RCN3, RCSD1, REL, RFX5, RGS18, RHOH, RNASE1, RNASE2, RNASE6, RNF125, RPS6KA4, RTN1, RUNX3, S100A12, S100A8, S100A9, SALL2, SAMD3, SAMSN1, SBNO1, SCML4, SEC24D, SERINC5, SFMBT2, SH2D2A, SIRPB1, SIRPG, SIT1, SKAP1, SLA, SLAMF1, SLAMF6, SLAMF8, SLC11A1, SLC18A2, SLC1A7, SLC24A4, SLC25A45, SLC29A3, SLC7A7, SLC8A1, SLCO2B1, SNRPF, SNTB1, SON, SPATA13, SPN, SPOCK2, SPON1, SRGN, ST3GAL5, ST3GAL6, ST6GAL1, ST6GALNAC3, ST8SIA4, STAB1, STARD8, STAT4, STK17B, STRN, SULT2B1, SUSD3, SYNE1, SYT11, TAOK1, TARP, TASL, TBC1D10C, TCN2, TGFB3, TGFBI, TGFBR1, TGFBR2, TGFBRAP1, THBS1, TIMP2, TLR1, TLR3, TLR4, TLR5, TLR7, TLR8, TM6SF1, TMC8, TMEM176B, TMEM26, TMIGD2, TNFAIP6, TNFRSF10A, TNFRSF10B, TNFRSF12A, TNFRSF14, TNFRSF18, TNFRSF1B, TNFRSF25, TNFRSF4, TNFRSF9, TNFSF10, TNFSF13, TNFSF13B, TNFSF14, TNFSF15, TNIK, TNIP3, TNS3, TOX, TPSAB1, TRAF3IP3, TREM1, TRPV2, TSPAN32, TSPAN4, TTC16, TUBB6, TXK, UBASH3A, UBR1, VEGFA, VEGFB, VENTX, VIM, VMO1, VNN2, VSIG4, WIPF1, XBP1, ZAP70, ZMYND15, ZNF671, ZNF683, ZNF80

Column: 43556_2024_237_MOESM1_ESM.xlsx-Supplementary_Data_3-Supplementary_Data_3_Differentailly_expressed_mRNAs_in_IS_patients_compared_with_healthy_controls
Genes (116): ABCA1, ABHD5, ANKRD22, ANXA3, APRT, ARG1, BANK1, BCL2A1, C12orf57, CA4, CASP5, CCR7, CD163, CD19, CD72, CD79A, CEACAM6, CEACAM8, CKAP4, CLEC4D, CLEC4E, CLIC3, CPD, CR1, CREB5, CYP1B1, DAAM2, DEFA4, DPYD, DSC2, DYSF, ECHDC3, EEIG1, EVL, F5, FBXO30, FCAR, FCGR1A, FKBP5, FLT3LG, FOLR3, GRAP, GYG1, GZMK, H4C8, HAL, HECW2, HLA-DQA1, HP, HPSE, ICAM2, ID3, IL18R1, IL18RAP, IL1R2, IL2RB, IL7R, IRAK3, KBTBD7, KCNJ15, KIF1B, LAMP2, LEF1, LHFPL2, LILRA5, LIME1, LIN7A, LRG1, LY96, MAL, MAP3K2, MBOAT2, MCEMP1, MME, MMP9, MOSPD2, MRPL41, NCR3, NELL2, NFIL3, NPL, NQO2, OLFM4, ORM1, PASK, PGLYRP1, PLEKHA1, PLXDC2, PRRG4, REPS2, ROPN1L, S100A12, SAP30, SIPA1L2, SLC22A4, SLC26A8, SLC2A3, SLC49A4, SLPI, SRPK1, ST6GALNAC3, TCN1, TLE5, TLR5, TMC6, TMEM121B, TNFRSF25, TPST1, TRIB2, TXN, VASP, VPREB3, VSIG4, ZNF438, ZNF439, ZNF467
